Paper: PMC8771561 (part 5 of 7)
Source: Rummagene, which extracts columns of genes from supplementary tables. Genes are given as human symbols even where the study used another organism, and not in the table's order.

Column: thnov12p1074s3.xlsx-Supplementary_Table_2_10-Supplementary_Table_2_10_All_marker_genes_of_cell_types_shown_in_fig_S7A
Caption: Supplementary table 2  Click here for additional data file
Genes (1647): LBH FNDC3B GTF3A SHISA5 PPT1 EIF3J GOLGA3 LMNA MRPL35 GPR82 SRSF7 ITM2C LAIR2 KAT6B GIT1 CPEB3 DRAXIN ABCC1 PGK1 AHDC1 MICB IRS2 POLD3 PPP1R18 SIMC1 FOSL2 CYTH1 SMC3 SNX5 MRPL52 ZNF331 DCAF15 TPD52 MYOM2 KLRF1 MCM3 FBL KNOP1 NUP210 NXPE3 SSRP1 RPS21 ANXA4 ENPP4 ENTPD7 PPP6R3 RPS4X ITGA1 EOLA1 CPSF2 SOD2 GSTP1 PLEKHA1 PTGER4 RPS13 RPA1 ANKH IKZF2 NAA25 CCDC34 RAP2B NFKBIA LDHB PPP4R2 ANKRD13A RNF167 HNRNPAB HPGD CDPF1 ATF1 PDCD4 FMNL3 LITAF ASXL2 PPP1R2 MBNL3 HIP1 GNG2 SMAP2 SLC4A10 RPS9 INAFM2 BOP1 TENT5C TPM4 FCER1G TMED10 TES NDRG3 RBM4 ZNF319 KCTD20 ITGAL RPS20 CD96 HDAC2 TMX1 SPTBN1 RASGRP2 CD3G NARF STIP1 PGGHG EPRS1 PAG1 POLR1B CD82 TXNIP METAP2 PTPN18 SUMO3 S100A6 RPL21 RPS6 PTPRE PGAP2 SLC71A2 SF3B3 AKAP5 VDAC1 RBM19 ESD NUDT21 PARVG NUCKS1 GPX1 RMI2 SP110 SPRY1 PRMT9 DNMT3A NR4A3 CHMP2B USP37 ERMP1 PTDSS1 PPA1 DET1 VPS25 PGAM1 JUNB UROD PSMA3 SYNE2 ACTN4 ACVR1B HLTF RBCK1 APMAP CCDC14 TUBB SSX2IP SNU13 CD2AP LYAR ABCB1 ANP32B ZNF800 RANBP2 MAP7D1 ARPC2 RPL27 SRP9 SEPTIN7 CNN2 PLAAT4 RPS27A FCMR SMCHD1 ATP6V1D AFAP1L2 ISYNA1 RGS1 SLC44A1 CPT1A FPGS ZDHHC3 RNPS1 ODC1 GAPDH GTF2A2 THEMIS2 DCAF7 PDCD5 IRAG2 MBD6 KLHDC4 NR4A2 BTG2 ADIPOR2 RPS18 ZBTB7A B3GAT1 KIF3B IFFO2 MTOR CCL5 METTL2A NIPAL3 ATP5F1C RPS16 DCXR NFKB1 CHD1L ARL5B SEMA4D SCCPDH RTCB UBA5 PARP16 DUSP16 KLF12 KLF2 LSM2 DNPH1 STK17A DOCK8 PLEKHO2 RPA2 DAB2 PRR5 S1PR5 CCT5 ARPC3 RPS12 SKP2 KIR2DL3 ACP5 RPL28 MAD2L2 MYBL1 ABL1 HLA-DPA1 RUNDC1 IARS1 SHOC2 GCNT1 PRKRIP1 ABCE1 MAF MDFIC GNAS LEPROTL1 FAM149B1 IPCEF1 MACROH2A1 EOMES DENND10 MCM5 SASH3 CASP4 CHEK1 VPS28 RDH14 VPS13C C19orf12 SELPLG LMO4 KDM5B ITGB2 RTN3 COP1 MAFF TCF7 KYAT3 FAM111B RPL35 GLO1 SOCS3 RANBP1 RASSF3 CWC27 CD8A CWC25 KLHL12 CTBP1 PARP15 PLXNC1 NME4 RASSF4 F2R GTF3C1 FUS PHF19 TGOLN2 CD69 PRPS1 FXYD7 IPO7 ZC3H10 RPS5 HSPA4 MLXIP TIPARP ZNF831 GPRIN3 RXRA KLRC1 GTF2H1 RRM1 S1PR1 RPL10A H2AZ2 FAM111A VCL FASTKD4 GANAB DMTN TPT1 MAN1A1 MYO1G PRSS23 EFHD2 GOLM1 TCF25 ABI3 TAF3 THRAP3 DGKA MCM2 DIDO1 HCCS CACYBP RPL23A MAP9 RPS2 KDM6B PABPC1 SNRPD1 APEX1 CYB5R3 NAP1L1 GINS2 RAB8A CLPX PDE3B ZBED5 FIP1L1 BRCA2 BRD2 MTHFD1L CNOT2 NCAPG2 ZMIZ1 CXCR4 CD47 GNL2 HSH2D CEMIP2 MAF1 DARS1 EPHA4 METTL2B EEFSEC BAZ2B ZC3H6 SBNO1 AKNA CDT1 EMP3 FAR2 RFC1 TMF1 ATP13A1 MCRIP1 FBXO5 RFXAP CAMKK2 NOL4L EWSR1 TMEM9B SPARC TMEM248 TESPA1 SNRNP48 SKI NUDT1 PSMB4 CD8B STK17B PPIE RUNX3 PTOV1 ZNF217 CST7 SLA2 SYTL1 B4GALT1 GADD45B CYSLTR1 CTSC PSME1 RCAN3 ARID5B UQCC2 ADGRG1 SLAMF7 IL18R1 LPCAT1 TFDP1 USP10 PHPT1 TOMM7 FBXO7 PIGN PLEKHG3 PYHIN1 LGALS9 NRIP1 MYCBP CLDND1 SRGAP3 S1PR2 PHF21A HSPD1 PIK3AP1 IDI1 AREG FURIN RPL7A FAM53B HELLS SDHA FOXO3 TUFM TRIB2 TM9SF2 GIMAP7 ZNF655 NUP98 TSPAN2 CANX RPLP0 SNRPF SPATS2L CXCR6 UTRN SEPTIN11 RBM18 CHID1 SCRN1 LPIN1 SH3BGRL3 LDB1 UBAP1 ERCC4 MPST FANCB ZNF609 FXYD5 KLF6 EEF1A1 NOA1 CNDP2 LSM3 DDX6 GZMA UNG CETN3 SPN AP1AR PIK3R1 SYT11 ADRB2 CENPQ ABLIM1 SET GOLGA4 SYK MAP3K8 SLC5A3 PMEPA1 PSMA5 NDUFA2 RPL13A LCP2 XBP1 PRKAR1A R3HDM4 TRAT1 PRPF4 ELL2 PDE4DIP ARHGAP4 CD55 METRNL RNF130 GSTO1 JOSD1 FAM120C RBM12B RPS15 NAP1L4 ASH2L EMB MSH2 TAB2 ZNF407 CCL4 LUC7L2 APRT PSPC1 FGR TIMELESS RPL32 CERKL MRPL37 SLC7A6 ALKBH5 HNRNPD ADCY3 ETS1 ST6GAL1 AGO2 ZNF100 INPP4B EZH2 KIR2DS4 SH2D1B EIF4G1 PPP1R15A DLL1 FDCSP ITGB3BP PRMT6 TOP2A FOS GNL3 MAN1C1 HERPUD1 RPS27 CSDE1 ARL1 RGS2 SIRPG SIVA1 USP14 HS2ST1 VIRMA CX3CR1 CD7 TRIM22 ARRB2 SATB1 UBLCP1 MGAT4A CREM POGLUT3 PIK3R5 SLC25A5 BHLHE40 LIN52 CUEDC2 CHAF1A MTHFSD ORC6 KLRD1 GBE1 HAX1 TBC1D10B APOL6 LRP10 TRMU CD46 TPI1 TMEM18 CSRP1 MPP7 COPS7B TTC38 SSBP3 CPNE1 DCTN6 RNF138 CNOT6L BTG1 ELAC2 NADK SMURF2 LY9 LANCL1 ITGAE CCR1 KLRG1 APOBEC3C SAMSN1 CRLS1 PPM1G VAMP8 IRF2BPL RAP1B IRF8 NUDCD2 TMED5 LGALS3 SPINK2 HDAC7 GIMAP4 POLD2 SMC6 PPP3R1 SMC2 PTBP1 DYNC1LI2 SBK1 TNFSF10 SLC1A4 ABCF1 ACTG1 LDLRAD4 TYMS TGFBR3 PTPN23 CDC25A ARL4A PPP1R7 MSN NFKBID CCND2 GPR155 TAOK3 RTL8C GUSB ADGRG3 ZNRF2 RPLP2 AQP3 EEF1B2 ZNF317 ATP5F1A IGF2R CORO1A PLEK RIPOR2 MCM7 ZBTB38 RAB29 CWC15 CBX1 CCDC92 ARHGAP9 ZNRF1 RGP1 DUSP4 PCNA NOP58 FAM43A BTAF1 GTF2I PSMD14 CARD16 HPRT1 PPDPF OSTC TPM3 ITGA5 PTPN22 ATF4 REXO2 TMED2 ACAA2 PSMC4 TMEM123 RPL34 MPZL3 TUBA4A UBE2Q2 RAB2A RPS29 TBX21 GNAI2 DDOST ARMCX3 NDUFS6 ATAD2 TRAPPC14 DUSP23 TNFRSF1B ZBTB10 IRF2 CSK YBX3 CD244 CLSPN NMD3 BCL9L HSPA8 CEP63 CAPZA1 IGHMBP2 ANKRD36 IER3IP1 PRKAR2A RFK PHB2 MEF2A NREP SOX4 AHR FKBP15 PRDM1 YWHAG SLC25A39 ATP8B4 KPNB1 MS4A1 MTPN CD83 DIP2A PDE7A REPIN1 LTBP3 EIF4G2 ZFP36 LGR6 ARHGAP30 PDE4B SLAMF1 SMDT1 AGK BACH2 CD44 DYNLL1 SLFN13 DEK TNFSF4 MX1 NOL7 MEI1 ZNF394 KIF20B TNFRSF18 DTHD1 ATP1B3 H2AZ1 PRMT1 ATRAID HNRNPR PLSCR1 UPP1 DNAJA2 COL1A1 PFKFB3 RPL18 COPG1 TMEM97 AGL RPL9 SLC15A4 GORASP2 SLC6A6 CASP8AP2 SGK1 TMEM156 CYB5A RBPJ TYW5 KLHL6 NCR1 VPS26C MRFAP1L1 GMCL1 SSBP4 SORL1 EVL PLEC ZNF117 NFKBIZ MAP3K1 TCF4 SUCLG1 ANKMY2 SERTAD2 MTCH2 NCOR2 TSPYL2 CDC42SE1 BZW1 FBXW2 DSN1 FCRL3 SLC25A16 CHST2 CDK17 IFIT5 GNPTAB TRIM44 TFDP2 LDB2 RNF181 SFT2D1 PSMA4 DNAJB1 DBI LRFN1 EIF4G3 DDX11 CMKLR1 ITPA ERP44 ENC1 LAPTM5 TIPRL COL1A2 LGALS1 PRDX2 MICOS13 GALNT2 FAM204A MANBA CSF1 ECT2 CREG1 SLC16A3 TMSB10 SLC61A1 CENPK DGCR2 BCL2 TMEM106B EGR1 NTAQ1 ENO1 PRMT7 CRYBG1 LAT2 SMARCE1 GNG5 EXOSC5 PER1 NANS JAG1 HNRNPA3 JAK3 CYFIP2 KLHDC7B PEBP1 SYPL1 UBE2S UAP1 ARHGEF3 IFI44 NUDT4 IL7R SCAMP2 RGS16 CHRAC1 ISG15 CAPG CD9 PARK7 HK1 GINS1 PDZD4 SF3B1 ACYP1 PCED1B MICAL1 NIFK SLC7A5 STRBP TIGIT RCHY1 MT2A HLA-E MYO7A CDC6 FANCI RPLP1 ATP1A1 FKBP5 CD63 TLR1 STX8 H4C3 KPNA2 COX5A TIAM1 COL3A1 NKG7 ORAI2 SPRY2 CCT2 LIPA AUTS2 S100A4 NUSAP1 BAK1 OTULIN ACAP1 PRF1 ZC3H12A SLC39A14 RPL38 PURB CAMK4 ZMYM2 DUSP2 SPTSSB PTGDS BRI3BP UHMK1 RPS6KA3 AATF ATAD5 GATA3 NOP56 RDX BCL3 NCOA7 PDZD8 XCL1 TMIGD2 FOSB GZMB ATXN2 KIAA1671 MBOAT7 CHST11 THUMPD3 STIM2 HSPA1B CD58 DENND1B TRAK1 SPOCK2 KLF10 TNFAIP3 CLTA TGFBRAP1 RRBP1 DUSP10 NR1D2 CASP1 CUTC SVIP FIBP TOPBP1 LSM4 GZMM GTPBP2 AK3 LTB C1orf21 CCNI MDN1 GADD45A KCTD10 UHRF1 PIM3 IL12RB2 TGFB1 GZMH SMIM30 TDG RBBP8 TNF RETREG1 PTPN7 PPP1R14B RASSF8 HNRNPA2B1 ITGAX SLC35B4 GYG1 RAB27A TBC1D1 HIPK2 SPCS3 SPON2 SQLE SIRT2 TMEM68 S100A9 ZBTB44 JUN ENOPH1 LYN RFC3 SLAIN2 ABCB10 FGL2 APOBEC3G JUND CLEC2B POLK HERC5 MBP ZCRB1 ACTR2 CCND3 SAMD3 IL32 RPSA2 IER5 SRSF4 ZBTB1 RELCH FBRS HELZ2 YWHAE PRKDC ZBTB18 GTF3C5 RPN1 REL LSP1 FBXO34 SNX10 LEF1 ILF3 PLCH2 SNRPD3 RPA3 TCF3 TBL1XR1 PSMB8 SUZ12 GOLGB1 MFAP1 MLLT1 TMEM154 TSLIG1 DDX50 RHOB PANK1 TNFSF9 PSIP1 GNAI1 RAP1GAP2 EFL1 BCL2A1 CKS2 MADD TRAF5 DCAF13 RBL1 HAVCR2 BICDL1 ZNF267 PATL1 PIM2 ISOC2 NUCLEOLIN NOP53 CD84 GOLIM4 EIF4A3 IRF2BP2 HSBP1 TUG1 CD2 XYLT1 CREBRF C9orf78 DDX23 CARD19 BRCA1 HYCC1 EIF2S2 DKC1 AKR1C3 MYADM IFITM3 MTX2 MKKS PELO TSEN54 AGPS TAGLN2 VAMP2 CARMIL2 KLRC2 ACTR3 PTPN6 DTX3L RAP2A CC2D1A TMEM14C BZW2 RSBN1L NCS1 CFL1 R3HDM1 PTGER2 WEE1 DENND11 GBP1 RMC1 KIR2DL1 GATAD1 POLR3C MGAT5 PTPN4 ERGIC1 SAMD9 TMEM71 SLC44A2 SPATA13 VTA1 UBQLN2 OAS3 ID3 TTC14 STT3B CBX5 NUCB2 BFAR C12orf57 MARCKSL1 ALOX5AP ITPRIP RELT TNFSF14 P2RY8 ATM JAML PGAP6 ATF6 EIF3K SNRPN XCL2 SPPL2A PEX19 ZNF280D CIB1 ATP13A2 ABI2 RASA3 EZR ZDHHC9 GSN GLUD1 CD3D NACC1 BIRC3 RIF1 RHOBTB3 MIS18BP1 NFE2L2 TMBIM6 RARS1 ACOT7 AOAH MSANTD3 KRT86 PTMA MTRR SLF2 IFI16 PSMB3 BCL11B RPS25 PIGT TPP1 HIF1A ISG20L2 MKI67 GPSM3 PRPF19 MYO9B GPR18 STAT2 PNRC1 ATP11C DDX39B ADA HMGA1 PREX1 MRPS25 STAU2 FARSA HDDC2 GPR183 TP53 PTP4A2 ZNF480 MINDY2 TNFAIP8 SFMBT2 MYL12A PPP1R15B KIAA0232 IRF4 RPL4 STX16 GLCCI1 GNAQ TET2 RPL23 IGFBP7 STAT5A IL4R DEGS1 GSAP TBCK STMN1 OAZ2 HAUS5 ARMC8 SRSF2 HDLBP BBLN LRRC47 STARD7 RAPGEF1 MASTL UBE2L3 DZIP3 WDR76 UBE2K DDX3X ITM2A CD160 MCM6 CD6 CSRNP1 TPR RRP1B VAPA CAMK1D NFX1 IMPDH2 BCKDK SWAP70 ING4 CCAR1 HSP90AA1 HLA-DRA EEF1AKMT2 OXCT1 PDE4D PAPSS1 RPL13 NSMCE1 MED13L OXNAD1 KDSR ARHGAP5 SPINT2 NDUFAB1 GLT8D1 PHYKPL ATP5MF PDIA3 ADGRE5 ZBTB7B CEP78 ZNF683 POFUT4 DCTPP1 COPS6 FOXJ3 FAM120A SKIL PTMS RPS24 SUPT16H GSPT1 TPRKB PARP14 NSMCE4A SRPRB CLEC2D ZFP36L1 SLC20A2 CD300A FANCD2 ZNFX1 CAPZB TP53INP1 CCL4L2 ZFP36L2 DNAJA1 NUDT16 TGS1 PPAT TC2N BTN3A2 SLC1A5 MAML2 DSTN SHARPIN SLC25A36 RNF38 C2CD2L MIDN CD5 TTN NRROS CFDP1 TAGAP FUNDC2 ACTB PCID2 CASP10 RPL31 CRTAM BRCC3 LCP1 HMGN1 PPP2R5C NSD3 TRMT6 TLE3 CCDC25 TXN LDHA PLAC8 LDLR ARL4C MYO1F FOXK2 CNPY3 PARP1 DUT CD3E CXCR2 MPI KRCC1 RSL1D1 HLA-DMB RNF213 IER2 RPS8 RAPGEF6 KLF3 ERAP2 PLP2 SSBP1 RAE1 FCGR3A COA3 COX7A2 HACD3 TMPO TRMT10C CWC22 WIPF3 ZWINT EMC7 LFNG CTNNAL1 PHF1 B2M GAK ATP2B4 E2F1 CLASP1 WBP11 TMA16 HSP90AB1 LNPEP SERPINB1 CASK PAK1 FGFBP2 KIR2DL4 TBC1D5 XRCC5 CCT8 ARPC4 CMTM6 PPP1CC BCL6 PTP4A1 YARS1 CLNK PLK2 ATP1B1 ZNF429 ABCA1 ZNF827 SRP72 C2CD3 ICOS RTF2 CIAPIN1 PLA2G6 PI4K2B NOLC1 IFIT3 NEDD9 KPNA6 ZNF570 NAF1 CXCL8 TRMT13 CTBP2 TOB1 RASGEF1B CAST DCAF12 SMAP1 CTPS1 EVI2B LIG1 TM7SF3 NDFIP2 PSMD11 EIF2AK2 GCH1 ADD3 NME1 GPR171 CHD4 UQCRFS1 ZRANB2 GK5 SLC4A4 NPM1 CBX3 PRKCB SH3GLB1 ROMO1 PCCB EDEM1 TSC22D3 NOTCH1 RFC4 CXCR3 CDCA7 MRPS6 SDC4 GUCY1A1 TGFBR1 CLIC3 FASLG PMAIP1 EIF2AK4 NINJ1 NDUFB2 RIPK2 TCF19 CITED2 GBP5 PKM BCCIP FLNA DPY19L3 RAN GMPS SLC7A1 RNF139 ZC3H14 TFAM UCP2 PI4KB PLK3 RPIA ECE1 RPL8 SLCO4C1 CASP6 EEF1E1 LY6G5C GTF3C6 IMMP1L MTSS1 PABPC4 BPGM KIF2A RAB11A CCR7 CASP2 ESF1 WDHD1 PLCXD2 GTPBP1 BCL2L1 TAF10 C6orf62 USP36 RPL36 TIMM23 SLC35E2B GLIPR2 UFD1 IPO5 SOCS1 DNMT1 NR4A1 MCL1 IFNG SNRNP70 ANXA5 ARPC5 G3BP2 TOR1A KIT EML4 DHX9 IL2RB ARHGAP18 P2RY10 ZNF91 MPP1 CLNS1A TIMM21 RAC2 RPS19 RGCC COMMD5 BEX4 EGR2 SRF YPEL5 CSE1L SOD1 IMP3 STK38 POLE4 NUFIP2 ST3GAL1 TMC8 PSMD1 RNMT SDF2L1 SSBP2 GPR68 SLFN5 SMAD2 RPS15A ZC3H15 PSTPIP1 CD247 GTPBP8 CYSTM1 ATP13A3 PATL2 PNPLA2 LBR ATP5MC2 PPP1CB SELL SLBP SLAMF6 MRTO4 ZEB2 ASAP1 PLEKHA2 RPL11 PARP9 MED12 PRIM1 ARB2A SIGIRR TBC1D20 SH3KBP1 SDAD1 ZFAND3 MXI1 KRT81 GRAMD1A PRMT2 CHAF1B TGIF1 ZYX FCRL6 EEIG1 CCNL1 SCML4 VIM PRDX6 PALLD HSPA1A NUTF2 TKT RUNX2 HBP1 MAP2K3 NUP155 PHF5A DUSP1 EPSTI1 AURKA MCM4 FEN1 COTL1 APLP2 UBE2J1 IKZF3 ZEB1 PLEKHF1 SEC14L1 EMD CLSTN1 ACAT1 C1QBP TOX2 TRAF6 RACK1 CPAP SUMO1 MRPS15 LCLAT1 SLC25A6 MPHOSPH10 CYRIB TXNDC15 UGCG HINT1 PRR5L JARID2 NFKBIB RGS10 SERBP1 CDK6 SARAF SMC1A ARMC5 PTPRC GOLGA8B SEL1L3 EIF2AK1 RPS14 NASP ETV3 YWHAH HMGB2 XPOT HOXA5 SEC61A2 SIK3 PRKCSH RELA CD38 SYNE1 MAP4 RAB3GAP1 RAB10 TMEM242 IRAK1 DHFR ASCC3 HLA-C SERPINE2 PTK2B RSPRY1 MAGT1 MCMBP FOXN2 PPP1R16B CDK2AP2 B3GNT7 CAPN2 THEMIS

Column: thnov12p1074s3.xlsx-Supplementary_Table_2_12-Supplementary_Table_2_12_All_marker_genes_of_cell_types_shown_in_Fig_6I
Caption: Supplementary table 2  Click here for additional data file
Genes (751): LBR UCP2 NUP62 OSER1 PSMA4 RNASE6 CDK6 COTL1 LMNA VIM DNAJA1 PFKFB3 DUSP2 POU2F2 RAB27A DIPK2A LGALS3 MPEG1 MEPCE NCOR2 ZNF331 ZBTB38 SNX9 NEK6 CYCS RBBP6 S100A6 TOB1 NCK2 NT5E SLA SRSF2 P2RX5 SRSF3 SLC25A6 GADD45B PLEKHO1 ATP1B3 MYL6 YPEL5 CMPK1 KLF2 DNMT1 BCL6 ENTPD1 FCRL1 MRPS15 KDM6B TLN1 PKM ALG13 SUB1 CD86 NFKBIE DUSP1 POMP C1orf162 PEA15 CREM ARHGAP30 SELL CCR7 PLEKHA2 COPA ANAPC5 API5 PLXNC1 CD19 ACTB PIM2 SLC25A39 TXN ARF6 SLAMF1 JUN TMEM123 NR4A3 HHEX SRI S100A4 GGA2 CHST2 BHLHE41 ACTN4 HSPA1A NDUFS5 NUDT4 LYST SND1 ST6GAL1 PLP2 SSR4 SPOCK2 LYN BIRC3 DDX3Y TOX2 NXF1 TOX GBP2 SLAMF6 SOX4 ATF4 CR2 CHMP1B CTSC MRPS21 MDH1 B4GALT1 PLPP5 LCP1 FCER2 MIS18BP1 PAICS PTPRJ RASGRP1 UBE2L3 ARHGAP5 TBC1D9 TLE4 RAP1B HVCN1 DICER1 LSP1 RSU1 BTG2 SEMA4D SEPTIN7 GNG5 TOMM7 CCNL1 GPRIN3 MTDH HEXIM1 IRF2BPL CFL1 SMIM12 JUNB HERPUD1 SCRN1 IRF5 LDHA CAPG CORO1A CD63 VOPP1 PRKCD DDX3X ASCC1 BCL2L11 CITED2 TMEM242 GOLGB1 NME1 ZNF92 PHACTR1 NUTF2 SAMSN1 PCED1B CDKN1A CLIC1 TMEM273 GTPBP1 ITM2B SOCS4 KLF9 RSRP1 TAGAP HLA-DRB5 CD72 SCP2 CBX3 HIVEP3 ARF4 CCND2 KLF3 IER5 PSMB2 LGALS1 FOSB SAT1 BHLHE40 XBP1 FCRL3 YBX1 GPR183 TNFRSF13B IDS TRIM14 SP100 PHF3 ZCCHC7 ZFP36 LY9 TMEM258 PFN1 RAB11FIP1 FGR ARL4C EZR SNX11 ITGAX CCR1 NASP RAB2B CD37 PELI1 H3-3B ARL5B SERTAD1 MX1 CD96 CLIP2 USP7 PGK1 STAMBPL1 CLTA ZYX OPTN SKIL PRDM2 EMP3 MYO9B HLA-DMB BLNK RALGPS2 ARPC2 MT2A KLF6 NFKBIZ ACTR2 ZNF318 LNPEP TLR10 CNST UBR7 DIAPH1 KIAA0930 LAPTM5 REL RHOA ZFP36L1 IL4R PSAP TGIF1 PRDM1 TUBA1A ATF7IP SDCBP RAN TRA2B STRBP LDHB HLA-F MARCKS BRK1 S100A11 OGFRL1 HCLS1 C16orf54 VMP1 SLC2A3 ATP5MF JOSD1 GRN FAM53B ZFP36L2 VAV3 PTEN ZNF107 IRS2 PSMA7 CTSB UTRN CAPZA1 IFNGR1 SERPINB9 ITM2C GRPEL1 SECISBP2L PTPN1 CSGALNACT1 TYK2 ARHGEF7 S1PR1 CD69 EPSTI1 PTP4A2 EIF1 PLGRKT FOXO1 THEMIS2 IRF2 UQCRH HLA-DRB1 YBX3 C12orf75 DDX27 PTMS NSF JARID2 CHCHD2 CYB5B ATXN10 EHD3 CD44 MYLIP HELZ2 SEC61B ADGRG5 PSME4 S100A10 GNAI2 EIF5A TAGLN2 THRAP3 PTPN6 SRF GSPT1 IRF4 GBP1 BCL3 ADAM19 DEF8 BCAS2 GBP4 NT5C RGS10 PAG1 PPA1 IRAG2 DLGAP4 H2AX BCL11A COL1A1 PPP2R1A BZW2 RUNX3 FOS MAP4 SMAD7 FOSL2 DNAJB1 GNA13 ATP2A2 PARP15 ARL4A ZBTB10 CD55 TMSB10 LMO2 DAPP1 KLF10 IFITM2 SLC25A5 BIN1 HOPX SEC62 PDE4B CALM2 PRDX4 SEPTIN6 TPSB2 EIF2S2 TPM4 RASSF2 CYRIB CSRNP1 HSP90AA1 TENT5C DAAM1 TRAK1 GABARAPL2 FAM107B TMEM65 SRSF7 WAS HSH2D SEMA7A RCSD1 FOXP4 MCL1 SEC11C BCAR3 VASP HSPD1 ARPC5 MYL12A BRD2 SLC38A1 ACTG1 CD81 PIK3C2B ZEB2 DBI ISG20 PPP1R16B PAX5 CPEB4 RGS16 CLEC2B CD58 CD164 ETS1 ID3 EFHD2 PRDX1 STAP1 EIF4A3 FDCSP HSPE1 FOXP1 RFTN1 ATP5MK ARID3A AIM2 APOBEC3C SYK GLRX3 HSPA8 WDR83OS PCDH9 PMAIP1 RBPJ PRR13 MAPRE2 PTPN18 NAA50 PPP1R15B RILPL2 SC5D OTUD1 ZC3H12A PSENEN EVI2A TMED9 HEG1 LGALS9 THOC7 ARHGAP31 BACH2 SMAD3 HMGA1 YWHAE DOCK10 FCRL4 TERF2 PPM1G ID2 EIF4G3 AMD1 CCNT1 FLNA AREG CEMIP2 OST4 ATP6V1B2 RAB8B IRF2BP2 SARAF ACSL4 DOK3 LIMK1 IL6R CYTIP DNAJC8 CTSH SSH2 CD52 HLA-DQA1 RPL18A NDUFB3 PPP1R10 BACH1 MGAT5 AHNAK FAS ITGB2 CAPNS1 CMTM6 TMSB4X PREX1 SATB1 AGO2 FAM111B TPI1 SS18L2 COX8A BTG1 AFF3 SSPN MYADM MTA2 SORL1 SAMHD1 SNX2 ATP5F1E ARF3 WDR1 CTSZ RASSF5 MARCKSL1 NDUFA12 EGR3 TSPYL2 ZBED2 GOLGA7 MDFIC CD200 STAT6 STAT1 NIPBL NFKB1 MAPRE1 RAC2 PTP4A1 UBE2A RAB31 IL10RA NIBAN3 JCHAIN LIMS1 ZMIZ1 LPXN PRNP LITAF SELENOT FCMR DGKD SDE2 NR4A2 EIF4A2 HSP90AB1 TSPO DUSP5 ABRACL RHOG MIF4GD PPIA PARP14 NSD3 BAK1 HCK ZBTB21 GPR137B TNFAIP3 ANP32E G3BP2 CLTC RHOB CSNK2B BLOC1S6 NIBAN1 ARHGDIB MYH9 CMTM3 WWC3 EZH2 EIF5B TXN2 JPT1 TNF SEPTIN11 SMAP2 SRGN KDM7A CTBP1 SERPINB1 NUCKS1 POU2AF1 BTLA KDM4B IFI27L2 RASA2 BCL7A PDHB VDAC1 COX5A UGCG ACP5 UQCRHL FCRLA CD79A NFE2L2 BLOC1S2 UBE2K IFI6 PSMC5 R3HDM4 DNAJB9 COBLL1 TCF3 HIPK2 TCL1A PARP1 MYO1E ARPC4 ATP5F1A BASP1 ANXA2 INSIG1 TACC1 PLEKHG1 ATP5MC2 AHR SGK1 ITGAL USP11 TXNIP SLAMF7 COMT PARK7 NFKBID CD82 GAPT ATP5MC1 YWHAH PSMD4 NFKB2 RASGEF1B RABGAP1L ELF1 TPM3 PSMD14 PKIG SPTY2D1 PBXIP1 EGR2 COL9A2 NUP88 EIF6 TFEC TFRC LIMD2 TSC22D3 PLD4 SEC61G ENY2 LTA4H JUND ALDOA CD99 CHRAC1 CD1C ECHS1 USF3 TNFRSF1B ITGB1 CXCR4 LAP3 SELENOK PIK3IP1 RBM38 ANP32B RPLP1 ECH1 PABPC4 CD84 CD83 ARPC5L CYC1 TLR6 ARL6IP1 RASGRP3 MYC CPNE5 RUBCNL NDUFB2 RAP1A ARHGAP18 RB1 RGCC EIF3I TNFSF9 HIF1A RGS2 NDUFAB1 GALNT1 EGR1 EVI2B IL2RB NFKBIA CKS2 TPD52 BCL2A1 GPR18 PLEK DUSP4 LDLRAD4 STAT5A URM1 FCRL5 CLEC2D TYMP SIDT1 ATP5MC3 EIF5 SNRPD2 RHOH BPTF GDI2 CAMK2D FAM177B HSPA1B SMCHD1 ARRDC2 SERF2 DDX21 KCTD12 DUSP10 PA2G4 SKAP2 YWHAB EBI3 RGS1 ARL6IP5 IER2 CAPZB APH1A MACROH2A1 CAPN1 PPP1R15A IL24 CDC42 ARHGEF1 ENO1 TSPAN13 ATP6V1F RAB30 GSN HDGF BLMH CCT3 TIPARP ACTR3 CAPRIN1 TUBB LTB SERBP1 PMEPA1 APLP2 UBC NR4A1 LTA PHF20L1 TLE3 UBA1 CD22 PIP4K2A MDM4 SOCS3

Column: thnov12p1074s3.xlsx-Supplementary_Table_2_13-Supplementary_Table_2_13_All_marker_genes_annotated_as_receptor_of_Macrophage-C5_shown_in_Fig_4B_and_fig_S5C
Caption: Supplementary table 2  Click here for additional data file
Genes (551): MFHAS1 CTTNBP2NL LGMN CD163 GGTA1 GSAP GIMAP8 SMS GCLC FLVCR2 TMEM138 CTNNB1 MS4A4A SAT1 CAPZB IGF2R FPR3 SIRPA FOXRED2 TSPAN14 MANBA RB1 PLXNC1 SLC16A10 IGSF21 MERTK ARHGAP21 CCL18 LTBP2 PARL SGMS1 SASH1 NRP1 CAPG PTTG1IP RHOBTB3 CREG1 TMEM86A CXCL1 SIGLEC1 NRP2 ABCC5 ADORA3 LRP1 FCGR2A LMBRD1 HLA-A LGALS3BP SLC17A5 C1QB ATP6V1F CXCL9 CTNND1 AP2A2 FAM20A TMEM59 UFL1 TNS1 VSIG4 TREM2 PEPD GAL3ST4 ATP6V1A MS4A7 HNMT CD81 SLC4A7 STX2 LPAR6 SNX24 P2RX7 KLF2 CPM ITGAV DAPK1 ATP6V0A1 RIT1 JUN TMEM163 GNPTAB GPR155 SDHD BRI3 SGPP1 TGFBI MTSS1 LPIN2 C1QC NR1H3 GNPDA1 CTSD PRXL2B RAB10 ANKH WIPF1 HEXB MAFB ATP2A2 RAB1A LGALS3 SMIM15 APOC1 PDIA4 NPTN ARRDC3 ATOX1 GPRIN3 CD9 SLC29A1 LILRB4 MFSD1 COLEC12 FAH GASK1B RBMS1 FCGR1A AP1B1 MKNK1 MGST2 CCL4 CLN8 EGR1 MMP9 CALM3 A2M CEBPB EFR3A TMEM50A HRH1 TMBIM6 ZFYVE16 PLA2G7 CXCL16 FCER1G GPR34 DAD1 DNASE2 SLAMF8 SPARC ETV5 PPFIA1 NISCH ATP2C1 GSTO1 GOLIM4 CD209 GANAB ZMYND11 TBXAS1 TDP2 HSD17B4 N4BP2L2 PITHD1 AIF1 SLC38A6 TGOLN2 FMN1 HTRA1 GPR137B CTSA SPP1 HSPA1B TMEM127 B2M PLIN2 NFE2L1 CREBL2 KCNJ5 PLAU SLC40A1 OAZ2 ATP6V1C1 USP9X LAMP1 COLGALT1 SELENOT VAT1 MMP14 KLF6 EPB41L3 RAB3IL1 SLC1A3 CCL2 TMEM106A PIK3IP1 PDE4DIP AGAP3 PMP22 GRN ARL6IP1 ST3GAL1 NHLRC3 RASA3 SLC37A2 PRDX1 RGL1 SNX2 STOM TMEM176A GNB4 PRXL2A GM2A RAP2A HLA-DOA GPNMB ADAM28 LITAF PGRMC1 ST3GAL6 MPP1 SDCBP CCL13 PDGFC DMXL2 FNDC3B RNF13 EGR2 ABHD12 MYO7A PRNP ADAP2 TSPAN4 FRMD4B LAIR1 SYPL1 MS4A6A ITSN1 SLC7A7 MAF RNF130 SLC23A2 FOS ARHGAP18 NECAP2 LXN SFMBT2 SLC39A1 PAPSS1 CACUL1 CSTB RAC1 MGST3 FYB1 PLXDC2 TNFRSF1A GAS2L3 IFFO1 RASSF4 ATP6AP1 NEU1 ATP6V0E1 MCTP1 OLFML2B LY96 GLA STING1 TP53INP1 FCGRT DNAAF9 CD99 MGAT4A ADA2 FUCA1 TMEM87B PCK2 NLN SLC11A2 BCAP31 MITF DOCK4 GNS OSBPL1A FEZ2 TRIM14 EPAS1 ITGA9 TDRD6 STAB1 GSN FCHO2 TMBIM1 AKR1A1 NCEH1 IL18 SLC2A5 UACA FCGR3A HTATIP2 GATM HAVCR2 IQGAP2 PSAP SGTB SPIRE1 TPP1 ABHD3 SDC2 NFIC PIK3R1 SERPING1 CD59 SDS HLA-DMB PLA2G2D HMOX1 MMP19 CCDC170 RHOB LAPTM4A TNFRSF21 MYO5A CALU DAB2 SLCO2B1 PCBD1 RDX EPB41L2 TCEAL9 DUSP6 FOLR2 ANXA5 CTSS SDC3 TBC1D12 CTSL C2 RALGDS C3AR1 MAN1A1 IGSF6 MSR1 G3BP1 IL7R IGF1 SLC48A1 CMKLR1 SGK1 HEXA SELENOP CYP27A1 ARHGEF10L ASAH1 CD63 LILRB5 TIMP2 LAMP2 FKBP15 MGLL PLTP ABCA1 PLOD1 ARMCX1 H6PD OSTM1 TXNRD1 CLEC2B B3GNT2 SLC36A1 TGFBR1 MMP12 IFNAR1 SLC31A1 GALNT1 GOLGA4 MRC1 AHR CCL3 ZFHX3 TSC22D1 SEPHS2 RBM47 ABCG1 SERINC1 C3 VKORC1 RTCB FOXO3 RRAS CD163L1 ME1 ADIPOR1 APMAP SMOX CD14 PRKACB RARRES1 TTYH3 PTAFR PEAK1 SMPDL3A CANX TNFRSF14 GPX1 SH3PXD2B TMED5 SNX18 DUSP1 HIF1A VNN1 CD276 ITM2B DRAM2 TCEAL4 CREBRF CXCL3 ASPH GALC TFEC AOAH NCF4 CLTA PDXDC1 ISCU TM2D2 SCD PLXDC1 ZEB2 SLC38A7 FAM91A1 DSC2 TMEM176B WWP1 SLC43A3 ATP6V0B HLA-DMA F13A1 CTSZ SORBS3 SLC45A4 APPL2 SIGLEC10 BLVRB FTL DNAJB1 ARL6IP5 SCPEP1 HS3ST1 CXCL2 OLFML3 CIAO2A RDH11 CCDC47 ALDH1A1 DST LIPA IGFBP4 NDFIP1 SNX6 PNKD PEBP1 SCAMP2 RGS1 HSPA1A HLA-E CYBRD1 ACP5 APOE CXCL12 IL21R DPYD TMEM51 BLVRA VOPP1 FRMD4A GFRA2 HES1 CCL3L3 KCNMA1 NPL LEPROT IDH1 CCR1 DRAM1 CD84 ATP6V1B2 TLR8 EBI3 SOAT1 SLC9A9 TLR4 TMEM37 ENPP2 C1QA MARCKS SCARB2 NPC2 CYFIP1 QKI PNPO CHMP3 IL18BP GLUL UBAC1 ANTXR1 SGPL1 RTN4 ECM1 RNASE1 ITPR2 CTSC CD4 ZFP36L1 NCOA4 FMNL2 PLD3 BCAT1 ITGB5 RRAGD ATP6AP2 KCTD12 LHFPL2 ADAMDEC1 ATG4C PI4K2A IL2RA AKR1B1 RAB13 CR1 LACC1 HGF RIN2 TNS3 MMD TMED9 SMIM30 CSF1R NAGK CLTC TMEM70 UAP1L1 PLBD2 SPRED1 ADAM9 RAP2B UROD CTSB NCK1 SPPL2A EHD4 SLC7A8 SLC15A3 FUCA2 GIMAP7 PRDM1 ABCC3 CCL4L2 PLEKHO2 ACP2 PAPSS2 CYBB SMURF2

Column: thnov12p1074s3.xlsx-Supplementary_Table_2_13-Unnamed_10; thnov12p1074s3.xlsx-Supplementary_Table_2_13-Unnamed_18
Caption: Supplementary table 2  Click here for additional data file
Genes (126): MRC1 ST3GAL6 MSR1 CALU CTSL IFNAR1 TMEM87B NEU1 PLTP SLC43A3 ITGA9 IGF2R ANTXR1 FCGR3A ABCA1 IL7R SLC15A3 SLC23A2 NRP1 LGMN HLA-E CLTC OSTM1 PTAFR PSAP SCARB2 SERPING1 CD14 APMAP HLA-A SLC38A6 RNF130 COLEC12 STAB1 LAIR1 CANX ATP6AP1 CD84 MERTK CTSD TPP1 PLD3 SPPL2A PTTG1IP P2RX7 GPR155 LMBRD1 CYBB TSPAN14 ATP6V0A1 SIGLEC1 TSPAN4 LAMP1 SIGLEC10 NCEH1 RTN4 CMKLR1 LRP1 CD4 CD59 A2M NRP2 CD276 B3GNT2 TNFRSF14 SLC4A7 OLFML2B PLOD1 LAMP2 RNF13 DMXL2 SYPL1 HEXA ST3GAL1 ITGAV LIPA TNFRSF21 CREG1 SLC1A3 GOLIM4 ASPH ASAH1 COLGALT1 ADAM9 CTSC SLC11A2 CPM TLR4 GLA SLC2A5 CLEC2B CD63 PLBD2 GALNT1 PLXNC1 GNPTAB TNFRSF1A SERINC1 ABCC5 GPNMB FCGRT LGALS3BP GFRA2 FCGR2A ACP2 TTYH3 PRNP VNN1 TMED9 C3 DSC2 SIRPA ITGB5 GNS NPTN SLC29A1 CTSA CD163 SLC9A9 ITM2B PLXDC1 IL2RA FCGR1A OLFML3 MARCKS GRN

Column: thnov12p1074s3.xlsx-Supplementary_Table_2_13-Unnamed_16
Caption: Supplementary table 2  Click here for additional data file
Genes (23): LAIR1 MRC1 CD4 NRP1 CD163 PRNP FCGR1A TNFRSF1A PLXNC1 TLR4 CD84 SIGLEC1 LAMP1 LRP1 IL7R IGF2R CD59 LAMP2 MSR1 CD14 ITGAV CD276 CD63

Column: thnov12p1074s7.xlsx-Supplementary_table_6_1-Supplementary_table_6_1_Top_1000_pseudotime-depent_genes_classified_into_3_gene_cluster_shown_in_Fig_4E
Caption: Supplementary table 6  Click here for additional data file
Genes (970): RPL11 COX6C KDM6B MOB3A RAC2 THBD ARHGAP10 PMP22 MMP14 CMKLR1 S100A9 TCEAL4 ATP1B1 GPRIN3 VOPP1 MTARC1 PELI1 GCA LILRA1 IL21R METTL9 RPS11 TGFBI MEGF9 PNPLA8 CYP2S1 BACH1 FCHO2 DPYSL2 VCAN NFKBIA HCK GNAI2 HERPUD1 ACTG1 HLA-DOA RPS24 DNASE2 P2RY6 PBDC1 GPCPD1 TNFAIP2 LILRB5 RPS2 B4GALT1 ADAMDEC1 ITGAV ASAH1 TXN MCL1 COL6A1 CD36 LAMP3 CORO1A TMED10 EVI2B MT2A SERPINB2 LYPD3 TREM1 OLR1 IFI44L CCL18 CALR GBP5 MS4A7 RIPOR2 ETS2 PARP14 HMGB2 WWC1 RUFY4 LMNA ACOD1 IQGAP2 HSPD1 PDIA3 MPP1 GPR137B RFLNB KIAA0040 IL1RN TNFSF10 EZR CXCL2 SNX10 RGS10 MLEC CD48 CHD1 GNAS IFITM3 RPL23 LRRK2 VASH1 TXNIP IL6 TNFRSF1B LILRB1 LTBP2 IL23A COXFA4L3 HPSE PILRA SERPINB9 ARL6IP1 CEBPD RPS6 DNMT1 NDEL1 RPL29 SORL1 SULF2 SIRPB1 RPL35A MGST3 ATF3 VSIG4 MCEMP1 HSPA1A S100A12 CD9 WAS TMBIM6 ITGAM YWHAH FOLR2 TNFSF13B IL13RA1 DENND5A RPS4X CYFIP1 CAPG PLXDC1 GMFG FPR3 CHST15 SLC37A2 BST1 AREG CEBPB RDX ACSL1 PTX3 CLTC CLEC1B RPS5 DDX60L ATP6V0B SP110 CSF3R VAMP8 BASP1 BCL3 FOXRED2 TIMP1 PLTP FMNL2 APOL6 PLA2G7 BIRC3 GBP2 LST1 SH3GL2 ARHGDIB SDS TET2 CYP27A1 RGL1 NPM1 MNDA EIF1 TUBB GGTA1 B2M ETV3 ABHD12 ADAM8 MFSD1 GCH1 PTGER4 TNFRSF11A GPR34 CHST2 MMP9 CD14 NFKB1 HLA-DRB5 C9orf72 ALDH2 PECAM1 CTSB CXCL12 F5 BAMBI ALOX5AP ABCC5 NAF1 EOGT CD93 ELL2 CFP MAP3K8 SAMSN1 RASSF5 HLA-E NR1H3 CCL13 ATP6V1B2 LACC1 HSPA5 SIGLEC1 COLEC12 AP2A2 SUMO3 RTN3 PSAP SLC11A1 OAS2 IFIT2 ZFP36 VAT1 SYAP1 TMEM71 FCER1A SLC38A7 SIGLEC15 GPX1 CTSD OXSR1 RHOBTB3 CSTB INSIG1 CXCR4 SPN MBOAT7 PPIF SDC3 SCD GNPTAB PLAUR CFLAR CD63 JUNB DDX3X HTRA3 CD1C G0S2 SULT1B1 LDLR PLD3 NFIL3 ACTB ITGA2 FILIP1L RPL8 CCL3 DDX21 FGD4 CST7 ADM ATP6V0D2 PSMB9 CLIC2 APOE ETV5 PLA2G2D GAPT ZNF281 CCL4L2 ITGB2 CYBB RGS1 C1QA CCL8 DCSTAMP FTH1 SCARB2 SEPTIN11 HSH2D CD59 MYD88 MX1 WARS1 ARL4C SLAMF8 MPP7 ADAM28 CCNL1 ATP6V1F MBD2 HMGN1 DOCK8 THAP2 RHOB TNFAIP8 F3 IL7R VMP1 SPPL2A ATP6V1A FN1 FOSL2 ADAP2 EGR3 SGK1 RXRA CTSK PLEK2 MAP4K4 PMAIP1 SCPEP1 PLAAT4 IER3 DBI PLEK THBS1 BTG2 CLDN1 DUSP2 CD81 ANXA2 CCR5 TAGAP TMEM163 ALDOA TNFAIP3 TIMD4 RAP2A CXCL13 SOD2 IL18 GADD45B H3-3B EHD1 HSD3B7 RUNX3 CCR7 STEAP4 S100A8 FLT1 SSH2 TIMP2 NBN FRMD4B ITPRIP CBLB MERTK CRISPLD2 HMOX1 HLA-DPB1 EREG HSPB1 CLEC4D SLC29A1 PTMS NCOA4 FSCN1 HLA-DQA2 SPP1 CKB RPS13 NRP2 GFRA2 COL27A1 CD276 PLD4 VSTM1 C2 TPI1 SLC11A2 FUCA1 HSP90AB1 TM2D2 S1PR3 UCP2 PPA1 TACC1 LCP1 SMAP2 NLRP3 SERP1 SDCBP HSPA8 TDRD3 ACP5 STK17B SMCHD1 IL2RA TNS1 CSF1R COTL1 C3AR1 SRSF5 HLA-DQA1 NUPR1 PDIA4 CADM1 ITGA4 WSB1 MGLL RPS19 BCL6 FFAR2 CDA ARHGAP31 XBP1 CYP1B1 KCTD12 CREBL2 SLC7A11 IER2 ATP6V0E1 FPR2 FCER1G ATP5MC3 CSRNP1 C1orf162 RARRES1 FNIP2 ISCU LAPTM4A SEPTIN9 CERT1 RARA SH3PXD2B ITM2B ANXA1 LILRA2 TNS3 CD74 ARRB2 JMJD1C ANKH DAB2 BCL2A1 PTGDS CDKN2D IRAK3 CD209 SMARCD3 IRF1 SPATA13 FCGBP JOSD1 ZFP36L2 HSPH1 GPR84 GNPDA1 SELENOK TMEM154 RASSF3 MITF RILPL2 RDH11 SLC1A4 TRIB1 SPINT2 SH3KBP1 LIMA1 PTMA OLFML2B EXT1 NHSL2 EGR1 TMSB4X SERPING1 ATP6V1C1 UGCG TCF7L2 PPP1CB IGSF21 AXL RRAGD GSN SDC2 CXCL10 SAMHD1 CTTNBP2NL PTPN1 UPP1 TMEM86A ENPP2 GATM RNASE1 UBE2D1 RPS9 FCGR2B AGTPBP1 SERPINA1 HLA-DRB1 TSC22D1 APPL2 NAV1 LILRB4 SPRED1 RPL28 TSPAN3 ATP6AP2 TMEM176A IL1B FGL2 TMEM52B NCEH1 RAB13 NFATC1 SLCO2B1 G3BP1 RPS29 LYZ PTGS1 TMEM37 LILRA6 NFE2L2 STRADB PDE4B HLA-DRA SLC2A5 SLC40A1 MYO1B NFKB2 UNC5B CLEC5A PXDC1 S100B PNRC1 CTSZ GLUL GLIPR2 RAC1 LGMN SH3BGRL3 ATP6V1H CAST LGALS3 TMEM51 SLC24A4 TSPAN15 CLEC12A DSTN C3 USP15 CEMIP2 PPIA ADAM19 SLC1A3 CD1A GPNMB C1orf21 ACTR2 CLEC10A LIMD2 CANX RCSD1 CXCL3 NLN IFI44 ACP2 JUN PARP1 FTL BCAP31 AHNAK CD109 ID3 NDUFB2 CCR2 GLA ARL6IP5 FYN ADD3 STAB1 FCAR C5AR1 MAP3K20 CSTA S100A10 LRG1 CFL1 CALU FPR1 TREM2 STK38 NUCKS1 A2M IFNGR1 RNF19B COL1A1 NOTCH2 MXD1 NDRG2 CA2 RIPK2 RETREG1 KCNE1 HSP90B1 HK2 SUCNR1 SLC25A37 ERICH1 ITGA9 ALDH1A1 OAS1 IRF7 RABGEF1 TIMP3 CTNND1 EPB41L2 SELENOP CASP1 IFITM2 MDH1 IDH1 RNASE2 AP1S2 TNFRSF9 SERPINF1 LYN PFN1 PNPLA2 TMEM176B CCDC69 PTPRE FCGR3A TXNRD1 FCN1 VNN2 SLC17A5 EIF1B DNTTIP2 ASPH HLA-C CXCL9 GSAP SPARC PRNP LXN JAML CCRL2 ITPR2 AGTRAP ME1 FCGRT REL VIM CD72 MARCKS KLF4 HLA-A ADA2 CHMP1B POU2F2 ADCY9 APOC1 EBI3 ZFP36L1 FOS CXCL8 RPLP0 OSM STING1 CARD16 SLC7A8 LIPA PAPSS2 ARL5B RASSF4 ATP1B3 TMED9 LILRB2 FAM110A GSTO1 GABARAPL1 GAL3ST4 AHR MS4A6A PKIB ANTXR1 ADTRP OLFML3 APMAP CXCL16 LCP2 HLA-DQB1 HP TMEM70 CTSS LHFPL2 SLC2A3 NPL MGST1 SLC39A1 TSPAN33 SLC16A10 FOSB SIAH2 SLAMF7 RALA CALCOCO2 BABAM2 SLC9B2 OASL LYST HS3ST1 SPATS2L NCF2 SMPDL3A VEGFA MMP12 UBXN11 DUSP6 SELENOS CCR1 AKAP6 AK5 IRS2 NFKBID HCAR2 CD99 KCNMA1 RTN1 DNAJA1 AIF1 IFI6 ABCA1 AQP9 NFKBIZ MAP1A GBP1 LAMP2 CREG1 PPP1R15A PFKFB3 LDHA SYNGR2 CREM RAB20 EFHD2 PEA15 CTSL AKR1A1 F13A1 PRAM1 SLC38A6 CD163 IFIT3 GPR183 CTSH CD4 SKIL RBP7 ITSN1 MX2 TRIM22 PALD1 STX11 RPL27A IVNS1ABP RPS14 LAMP1 LAIR1 HLA-DMA PTGS2 RPL34 CCL3L3 CPM MAFB PDE4DIP ITGB5 EIF4E3 CD84 KLHDC8B BTG1 CKAP4 RPS16 NRGN TMEM119 DSC2 VASP GRN BAZ1A CLEC7A SERPINB1 S100A4 RPL37A MYADM CX3CR1 NEDD9 NR4A2 TPP1 LSP1 RPH3A ECE1 HBEGF ATP6V1G1 MID1IP1 RPL15 TDRD6 CCL4 CDC42EP3 MRC1 PPP1R15B ZNF331 ITGB3 RAB27A EMP3 CREB5 FBXL5 BCAT1 HLA-B C19orf38 PLIN2 C1QB TNFRSF21 DYSF MYO1D FNBP1L MARCKSL1 CD52 RETN PTPRC MAF LMNB1 NR4A3 HLA-DPA1 CCL20 KCNJ5 PRDM1 GAS7 TTYH3 MMP19 TNIP3 RYBP WWP1 PARM1 PLBD1 NRP1 PGD CD55 PLAU SAT1 FGR CPVL DIAPH1 RPS18 TKT RASGRP2 IGSF6 SIGLEC10 PLP2 NAV2 LRRFIP1 RCAN1 MEFV LILRA5 PADI4 MGAT4A OXR1 SLC25A5 CDKN1A TAGLN2 CASP4 GOLIM4 ATP2B1 MSN TRAF1 OAZ1 PPT1 HTRA1 PNKD AKR1B1 STAT1 AP1B1 DSE PRXL2A FAM20A ALCAM C1QC OR2B11 GLT1D1 ADGRE5 SOCS3 MS4A4A SLC4A7 CIITA NAMPT HAS1 HLA-DMB CD1E LTA4H LPL GM2A HLA-DQB2 S100A11 POLR1F FRMD4A ZC3H12A RB1 IL1A PABPC1 ARHGAP18 SGPL1 TNF MSR1 TMEM170B PEBP1 ADAM9 NEXN ABCC3 CST3 CLEC11A HEXB PLAC8 VEGFB ARPIN YBX1 NPC2 SELL ATP6AP1 S100A6 CD37 DOCK4 CD83 JDP2 STXBP2 MEF2C CD300E APLP2 DPP4 HSP90AA1 TBL1X RPN2 ZNF618 PIM3 LPAR6 RAP2B RAI14 TCF4 JUND OAS3 MYO1E GNS SLC7A5 ITGAL PID1 RPL31 FDCSP TNFAIP6 PARVG STRIP2 WTAP MREG GCLC ITM2C F2R CTSC APOBEC3A KLF6 SRGN RGS2 CYCS CCDC88A LMAN1 NINJ1 TFRC HAVCR2 C1orf54 CCL2 CLEC4E CD163L1
